Gene lists read by software from the paper's tables and supplementary files (Rummagene). Names were converted to human gene symbols, whatever the organism studied; row order is not kept.

Genes (11): MET, ERBB2, PIK3CA, KRAS, STK11, EGFR, CD274, ALK, BRAF, ROS1, RET
Column: cancers-16-02882.nxml-Table_1-Gene

Genes (5): EGFR, BRAF, ROS1, ALK, KRAS
Column: cancers-16-02882.nxml-Table_2-Gene

Genes (6): MET, ERBB2, RET, STK11, PIK3CA, CD274
Column: cancers-16-02882.nxml-Table_3-Gene

Paper: PMC11352260
